Paper: PMC4899030
Gene lists read by software from the paper's tables and supplementary files (Rummagene). Names were converted to human gene symbols, whatever the organism studied; row order is not kept.

Column: ijmm-38-01-0095.nxml--Gene_NCBI_ID
Genes (5): ACTA2 CNN1 TAGLN TGFBR1 TGFBR2
